Paper: PMC8712770 (part 4 of 5)
Source: Rummagene, which extracts columns of genes from supplementary tables. Genes are given as human symbols even where the study used another organism, and not in the table's order.

Column: Table4.XLSX-PvM-gene_name_x
Caption: Click here for additional data file
Genes (994): A4GALT, ABAT, ABCA8, ABCC3, ABI3BP, ACKR3, ACTN3, ACVR2B, ACVRL1, ADAM12, ADAMTS10, ADAMTS14, ADAMTS16, ADAMTS8, ADAMTSL1, ADAMTSL2, ADAMTSL3, ADD2, ADGRA2, ADGRB2, ADGRL4, ADM2, AEBP1, AFAP1, AHNAK2, AK1, ALDH1A3, ALDH1B1, ALDH1L2, ALPL, ANGPTL4, ANGPTL7, ANKH, ANKRD1, ANKRD44, ANO2, ANO5, ANOS1, ANPEP, ANXA11, ANXA5, AOX1, AP1S3, APBB2, APCDD1L, APELA, APOL2, APOL4, AQP1, AQP4, AQP5, ARC, ARHGAP22, ARHGAP31, ARHGDIB, ARHGEF16, ARHGEF37, ARHGEF4, ARID3A, ARID3B, ARPC1B, ATL3, ATP10A, ATP1A3, ATP8B1, ATRNL1, B2M, B3GAT1, B4GALNT3, B4GALT1, B4GALT6, BACE2, BCAT1, BCL2, BCL3, BDKRB2, BEGAIN, BGN, BHLHE40, BHLHE41, BICC1, BLID, BMP1, BMP7, BNC2, BRSK2, BSN, BTBD19, BTN3A3, C1QL1, C1QTNF1, C1QTNF3, C1QTNF6, C1R, C1S, C3AR1, C3orf70, C4A, C4B, C5orf46, CA8, CABCOCO1, CADM2, CADM3, CALCB, CALD1, CALHM5, CAPG, CARD10, CAV1, CAV2, CAVIN2, CCDC200, CCDC80, CCDC88C, CCDC9B, CCIN, CCL2, CCL26, CCND2, CD109, CD274, CD40, CD55, CD82, CD9, CDA, CDC42EP3, CDH1, CDH11, CDH7, CDKN1A, CDKN2A, CDR2, CDS1, CECR2, CEMIP, CERCAM, CFAP144, CFH, CFHR1, CFI, CGN, CGNL1, CHAC1, CHD7, CHI3L1, CHODL, CHPF, CHPF2, CHRNA1, CHST1, CHST11, CHST6, CHST9, CLCF1, CLDN11, CLDN2, CLEC11A, CLSTN2, CMKLR1, CMYA5, CNKSR1, CNTN5, COL11A1, COL12A1, COL13A1, COL14A1, COL15A1, COL16A1, COL1A1, COL1A2, COL24A1, COL2A1, COL3A1, COL4A1, COL4A3, COL4A4, COL5A1, COL5A2, COL6A1, COL6A2, COL8A1, COL8A2, COL9A1, COPZ2, CORO2A, CORO2B, CPA4, CPNE4, CPS1, CPT1A, CPXM2, CRABP1, CREB3L1, CRISPLD2, CRLF1, CRYAA, CRYBA1, CRYBA4, CRYBB1, CRYBB2, CRYBB3, CRYBG2, CRYGC, CRYGD, CRYGS, CSDC2, CSPG4, CST6, CTHRC1, CTNNA2, CTSA, CTSB, CUX2, CXCL12, CXCL6, CXCR4, CYP4X1, CYTL1, DAAM2, DACH2, DACT1, DACT3, DAZL, DCBLD1, DCC, DCN, DDR2, DDX25, DEPTOR, DES, DGKI, DHRS3, DIO2, DIPK1A, DKK3, DLGAP1, DMRTC1B, DNAH11, DOCK5, DPF3, DPYSL3, DSC3, DSP, DTX3L, DUSP2, DUSP29, DYNC1I1, DYNLT3, DYSF, EBF1, EDIL3, EDN2, EDNRA, EEF2K, EFEMP1, EFNA1, EFNA5, EGR1, EHBP1L1, EHD2, ELN, ELOVL3, EMILIN1, EMP1, EMP3, ENG, ENPP5, EOGT, EPAS1, EPHB2, EPHB3, EPHX1, EPS8, EPSTI1, ERAP2, ERBB4, ERG, ERRFI1, ESRP1, ETV4, ETV5, ETV6, EVA1A, EVA1C, F13A1, F2RL1, FABP4, FABP5, FAM114A1, FAP, FBLIM1, FBLN1, FBLN2, FBLN5, FBLN7, FBN1, FBXL8, FGD4, FGF13, FGF19, FGF4, FGF5, FGF8, FHL1, FHL2, FIBCD1, FIBIN, FIGNL2, FILIP1L, FLRT2, FLT1, FLT4, FMN1, FMNL3, FN1, FNDC1, FOLR1, FOS, FOSB, FOXC1, FOXC2, FOXD1, FOXN4, FOXP1, FOXS1, FRMD6, FSIP2, FST, FSTL3, FUT8, FXYD5, GABRE, GADD45B, GAL3ST3, GALNT1, GALNT14, GALNT18, GALNT5, GAS6, GASK1B, GATA3, GATA6, GBA1, GBP2, GBP3, GBX2, GDF15, GDF3, GEM, GFOD1, GJA3, GJA8, GJB2, GJC2, GLB1L2, GLIPR1, GLIPR2, GLIS2, GLP1R, GLS, GLT8D2, GNAL, GPA33, GPD1, GPR143, GPRC5A, GRB7, GREB1, GREM1, GREM2, GRIA1, GRIN2D, GSG1L, GSN, GUCY1A1, GXYLT2, H1-1, HAPLN1, HAPLN3, HAS3, HAVCR2, HCN2, HERC6, HERPUD1, HFE, HFM1, HIC1, HIC2, HIF1A, HLA-A, HLA-B, HLA-C, HLA-DPB1, HLA-E, HLA-G, HMCN1, HMGA1, HOXB2, HOXB3, HR, HRH2, HS3ST3B1, HSPB1, HSPB7, HTR7, HTRA1, HTRA3, IDO1, IFI16, IFIH1, IFITM10, IGDCC3, IGF2, IGFBP4, IGFBP5, IGFBP7, IGFL2, IGFL3, IL17RD, IL1RAP, IL27RA, IL34, IL4R, INHBA, INHBB, INHBE, IRAG1, IRF6, IRS4, IRX2, IRX3, IRX5, ISG15, ISLR, ISLR2, ITGA11, ITGA3, ITGA4, ITGA5, ITGA8, ITGAV, ITGB1, ITGB4, ITGB5, ITM2C, ITPR2, JCAD, JUN, JUNB, KANK2, KCNE4, KCNG3, KCNJ13, KCNJ4, KCNJ5, KCNK6, KCNS3, KCTD12, KDELR3, KDR, KHDRBS2, KIAA0040, KIAA1755, KIRREL2, KLF10, KLF15, KLF2, KLF6, KLF9, KLHDC8A, KLKB1, KREMEN2, KRT7, KRT80, L1TD1, LACC1, LAMA4, LAMC2, LAMP3, LBH, LEFTY2, LEMD1, LGALS1, LGALS3, LGALS3BP, LGR5, LHFPL1, LHX1, LIF, LIM2, LIMK2, LIN28A, LIN28B, LIX1, LMCD1, LMNA, LMO1, LMO3, LMO7, LOX, LOXL1, LOXL2, LOXL4, LPAR3, LPAR4, LPCAT2, LRIG3, LRP1, LRP10, LRP2, LRRC15, LRRC32, LRRC66, LSAMP, LTBP1, LTBP2, LTBP3, LTBR, LUM, LY6E, LYNX1, LYPD6B, MACC1, MAEL, MAP2K3, MAP2K6, MAP3K5, MAP3K7CL, MBP, MCAM, MCC, MDFI, ME1, MED12L, MEDAG, MEF2C, MEIS3, MFAP4, MFAP5, MFSD1, MFSD2A, MGLL, MGP, MGST2, MICAL2, MKX, MLC1, MMP14, MMP2, MMP23B, MMRN1, MN1, MOB3B, MORC4, MOV10L1, MRC2, MSC, MSI1, MSLN, MSN, MSRB3, MT1E, MT1G, MT1X, MT2A, MTCL1, MTMR11, MTUS2, MVP, MX1, MYH11, MYLK, MYO1E, MYO5B, N4BP3, NACC2, NALCN, NAV2, NBL1, NCOA7, NCOR2, NDEL1, NDST4, NECAB2, NEK6, NEXN, NFIB, NFIC, NFIX, NFKBIZ, NGF, NID2, NIPAL2, NKAIN2, NLRC5, NMI, NNMT, NOX4, NPAS2, NPL, NPY2R, NR1H4, NR2F1, NR4A1, NR5A2, NR6A1, NRK, NRP1, NT5E, NTF3, NTM, NTN1, NTS, NUP62CL, NUPR1, NXPH2, NXPH4, OAS3, OLFM3, OLFML1, OLFML2A, OLFML3, OSBPL10, OSMR, OSR1, OTX1, P4HA2, P4HA3, PADI2, PAK3, PALM, PAPPA, PAPPA2, PAPSS2, PAQR5, PARD6B, PARP12, PARP9, PCDH10, PCDH11X, PCDH15, PCDH8, PCOLCE2, PDE3B, PDE4A, PDE4B, PDGFRL, PDIA5, PDK4, PDLIM3, PDLIM4, PDZD2, PDZRN3, PEA15, PHETA2, PHLDA1, PHLDA3, PHLDB2, PID1, PIEZO1, PIEZO2, PIP5K1B, PITX3, PLA2R1, PLAAT4, PLAAT5, PLAT, PLAUR, PLBD2, PLCD3, PLEKHA2, PLEKHG4B, PLOD1, PLOD2, PLP2, PLPP4, PLPPR2, PLPPR4, PLXND1, PMEL, PMEPA1, PML, PMP22, PODN, PODNL1, POSTN, POU6F2, PPIC, PPP1R13L, PPP1R14A, PPP1R18, PPP1R3C, PPP1R9A, PRDM8, PRICKLE1, PRIMA1, PRKAA2, PRKAR2B, PROX1, PRR5L, PRSS12, PRTG, PRUNE2, PSMB8, PTGER2, PTGIS, PTH1R, PTK7, PTPN3, PTPRE, PTPRU, PTPRZ1, PVR, PXDC1, PXDNL, PYCR1, PYGL, QPCT, QSOX1, RAB11FIP4, RAB11FIP5, RAB15, RAB17, RAB38, RAB7B, RADX, RAP1GAP, RARA, RARB, RARG, RASA3, RASAL1, RASGRP2, RASSF2, RBM11, RBM24, RBP1, RBP5, RBP7, RCN3, RET, REXO2, RFLNA, RFX3, RGS10, RGS16, RGS4, RHBDF2, RHOB, RHOC, RHOD, RHOJ, RIMS1, RIPK4, RIPOR2, RIPPLY1, RNF207, RRAS, RRBP1, RRM2, RSU1, RTN4RL1, RUNX1, RUNX1T1, RUNX2, S100A10, S100A11, S100A16, S100A2, S100A4, S100A6, S100B, SACK1B, SAMD14, SAMD9, SAT1, SATB2, SBSPON, SCG2, SCGB3A2, SCNN1A, SCX, SDK2, SEC14L5, SEC24D, SELENOM, SELENOP, SELENOW, SEMA7A, SERINC3, SERPINE2, SERPINH1, SERTAD4, SFRP4, SFXN3, SGCD, SGCG, SGMS2, SH3GL3, SH3PXD2A, SH3RF3, SH3TC2, SHISA4, SHROOM2, SIM2, SIX1, SKAP2, SKIL, SLC12A8, SLC15A1, SLC15A2, SLC16A12, SLC16A14, SLC17A9, SLC19A3, SLC1A3, SLC1A6, SLC25A20, SLC34A2, SLC35C1, SLC35F1, SLC36A1, SLC37A1, SLC38A5, SLC46A3, SLC6A1, SLC6A17, SLC6A6, SLC7A7, SLC8B1, SLCO1A2, SLFN5, SMAD7, SMOC2, SMPD1, SMPDL3B, SMTN, SNCA, SNPH, SOCS2, SORCS2, SOX3, SOX6, SP100, SP110, SP8, SPARC, SPEF2, SPEG, SPON2, SPRED3, SPRY1, SPRY4, SPSB1, SPSB4, SPX, SRGN, SSC4D, SSC5D, SSH1, SSPN, SST, ST3GAL1, ST6GAL2, ST6GALNAC5, STAT1, STAT4, STC1, STEAP3, STING1, STK10, STK17A, STK17B, STOM, STON2, SUCO, SUGCT, SULF2, SULT1E1, SUSD6, SYNDIG1, SYNJ2, SYNPO, SYNPO2, SYT13, SYT9, TAFA4, TAGLN2, TAP1, TAP2, TBC1D10A, TBC1D2, TBC1D2B, TBC1D8B, TC2N, TCAF2, TCF15, TCIM, TENT5A, TERT, TES, TEX15, TFPI2, TGFB1, TGFB1I1, TGFB2, TGFB3, TGFBI, TGFBR2, TGFBR3, TGM1, TGM2, THBS1, THBS2, THSD4, THY1, TICAM1, TIGD4, TIMP1, TIMP3, TINAGL1, TLL2, TLR4, TM4SF1, TMBIM1, TMC3, TMCC2, TMEFF2, TMEM100, TMEM106A, TMEM119, TMEM130, TMEM232, TMEM59L, TMEM87B, TMEM92, TMEM97, TMPRSS2, TMTC1, TNC, TNFAIP2, TNFAIP6, TNFRSF10A, TNFRSF13C, TNFSF11, TNFSF12, TNNT2, TNS1, TNS2, TPCN1, TRADD, TRIM14, TRIM22, TRIM38, TRIM47, TRIM62, TRIM71, TRMT9B, TRPM3, TRPV2, TSC22D1, TSKU, TSLP, TSPO, TUBA4A, TXNDC5, UBA7, UBASH3B, ULBP2, UNC13A, UNC5A, VASP, VCAM1, VCAN, VEGFC, VGLL3, VMP1, VTN, WNT5B, WNT8B, WSCD2, WWTR1, XDH, ZCCHC24, ZMAT3, ZNF423, ZNF469, ZNF483, ZNF703, ZNF730, ZNF860, ZNFX1

Column: Table4.XLSX-GvD-gene_id
Caption: Click here for additional data file
Genes (680): ABCC3, ABCC9, ABCG1, ACAP1, ACTA1, ACTA2, ACTG2, ADA, ADAM22, ADAMTS1, ADAMTS15, ADAMTS16, ADAMTS5, ADAMTS8, ADAMTS9, ADAMTSL2, ADCY1, ADCY9, ADD2, ADM, AFAP1, AHRR, AIF1L, AKAP12, ALDH1L2, ALPL, AMIGO2, ANGPTL3, ANK2, ANK3, ANKH, ANKRD1, ANKRD45, ANOS1, ANXA3, ANXA8L1, AOX1, AP1M2, AP1S2, APBA1, APELA, AQP1, AQP5, ARC, ARHGEF16, ARID5B, ARSJ, ASPDH, B3GALT5, BBOX1, BCAM, BCL3, BDH2, BGN, BHLHE41, BICC1, BMP2, BMP4, BNIP3, BPGM, BST1, C12orf75, C16orf54, C1QL1, C3AR1, C3orf70, C5orf46, C6orf132, C7, CA10, CA11, CA3, CADM3, CALB1, CALB2, CALD1, CAMK2N1, CAP2, CAVIN1, CAVIN2, CCDC160, CCDC3, CCDC80, CCN1, CCN2, CCN3, CCND2, CD274, CD74, CD9, CDC42EP1, CDC42EP3, CDH10, CDH6, CDHR1, CECR2, CEMIP, CES1, CFI, CHCHD2, CHD9NB, CHRDL1, CHRFAM7A, CHRNA7, CHST2, CHST6, CLDN19, CLUL1, CMKLR1, CMKLR2, CNKSR1, CNN1, CNN3, CNTFR, CNTN5, CNTN6, CNTNAP2, CNTNAP3, CNTNAP3B, COL11A2, COL12A1, COL13A1, COL14A1, COL15A1, COL24A1, COL4A1, COL4A3, COL4A4, COL8A1, COL8A2, COL9A2, COLGALT2, CORO2A, CPA4, CPS1, CPVL, CPXM1, CREB3L1, CRISPLD2, CRYAA, CRYGC, CRYGD, CSPG4, CSRP1, CST6, CTIF, CTSC, CXCL1, CXCL10, CXCL13, CXCL14, CXCL5, CXCL6, CXCR4, CYBA, CYP51A1, CYTL1, DAAM2, DACT1, DAP, DAPL1, DCAF12L1, DCDC1, DCDC2, DDAH1, DDIT3, DDR2, DDX60, DEPP1, DES, DIPK1A, DIRAS2, DKK1, DKK2, DLGAP1, DMD, DNAI3, DNAJB9, DOCK10, DOCK9, DPYSL5, DTX3L, DUSP29, DUSP4, DYNC1I1, DYNC2H1, DYSF, EBI3, EDARADD, EDIL3, EDN1, EDN2, EDNRA, EFNA1, EGFR, EGLN3, ELL2, ELN, ELOVL3, ENPP4, EPAS1, EPHA4, ETV4, EYA4, F2RL1, FAAH, FABP3, FAM169A, FANK1, FAS, FBLN5, FBN1, FEM1A, FGF2, FGF5, FGFBP3, FGFR3, FGFR4, FHIP1A, FHL1, FHL2, FLT1, FMN1, FOSB, FOXB1, FOXD1, FOXD3, FOXI3, FOXO1, FOXO6, FOXS1, FREM1, FRY, FSIP2, FST, FSTL3, FXYD5, FXYD7, FZD3, GALNT14, GALNT18, GARS1, GAS7, GATA3, GATA6, GBP1, GCAT, GDF10, GFOD1, GFPT1, GHR, GJA8, GJC2, GLIPR1L1, GLS, GNAL, GOLGA8A, GOLGA8B, GPC3, GPC4, GPD1, GPR17, GPR171, GPR176, GPRC5A, GPRIN2, GRAMD2B, GREM1, GREM2, GRHL2, GRIA4, GRID2, GZMA, H1-0, H1-1, H4C13, HACD4, HAPLN1, HAS2, HAVCR2, HBEGF, HELZ2, HERC5, HERPUD1, HES6, HFM1, HK2, HLA-B, HLA-DOA, HMGA2, HOXB2, HOXB3, HS3ST3A1, HSD17B2, HSPA5, HSPB7, HTR1D, HTRA3, ICAM1, IER3, IFI16, IFI44, IFI44L, IFIT1, IFITM1, IFITM10, IGF2, IGFBP3, IGFBP4, IKBKE, IL1R1, IL32, INHBA, INHBB, INSIG1, INSM1, INSYN2B, IQCN, IRX3, IRX5, ITGA1, ITGA11, ITGA8, ITM2A, ITPR1, JCAD, JMJD6, KCND3, KCNE4, KCNH2, KCNIP1, KCNJ2, KCNJ5, KCNJ6, KCNMB1, KCNQ5, KDR, KIAA0040, KIAA1755, KIF1A, KITLG, KLF9, KLHL13, KLHL14, KRT17, KRT7, KRT80, LAMA4, LAMC2, LARGE1, LDLRAD4, LEFTY2, LEMD1, LFNG, LIF, LIM2, LIMCH1, LIMS2, LIN28B, LLGL2, LMCD1, LMO1, LMO7, LMOD1, LOC102724652, LPCAT2, LRFN5, LRRC15, LRRC7, MAFB, MAP1A, MAP3K12, MAP3K20, MAP3K7CL, MCAM, MDK, MET, METRNL, MFAP5, MFSD2A, MGLL, MICAL2, MICB, MITF, MKX, MLC1, MMP13, MMP14, MMP23B, MMP25, MMP9, MN1, MOV10L1, MPP1, MSC, MSLN, MSX1, MT1E, MT1G, MT1X, MTCL1, MTUS2, MXRA7, MYBPC2, MYL4, MYL7, MYL9, MYMX, NACC2, NALCN, NCAM1, NCOA7, NDST4, NEGR1, NETO1, NETO2, NEXN, NFIX, NGLY1, NHERF2, NHSL2, NKAIN1, NKX3-2, NNMT, NOG, NPR3, NR2F1, NR4A1, NR5A2, NRIP1, NSG1, NT5DC2, NTF3, NTN4, NUDT4, NUDT4B, NUP62CL, NXPH4, ODAD2, OLFM3, OLFML2B, OR13H1, OSBP2, OSBPL10, OSR1, OTX2, OXTR, P2RY14, PADI2, PALMD, PAPLN, PCDH1, PCDH10, PCDH8, PCDH9, PCDHGA11, PCDHGC4, PCGF5, PDCD1LG2, PDE1C, PDE3A, PDE7B, PDIA5, PDLIM2, PDLIM3, PEA15, PER3, PGM5, PHLDB2, PID1, PIEZO2, PIK3C2B, PLAC9, PLEKHA2, PLEKHG1, PLPPR2, PLPPR4, PLSCR1, PLTP, PMEPA1, PNPLA3, PODXL, POSTN, POU3F1, POU3F3, POU5F2, PPP1R14C, PPP1R3C, PPP1R9A, PRDM8, PRELID3A, PRIMA1, PRKCB, PRKCQ, PROM1, PROS1, PROSER2, PRR16, PRSS12, PRTG, PRUNE2, PRX, PTHLH, PTPRZ1, PTX3, PVALB, PXDC1, PXDNL, PYCR1, PYGL, QPCT, RAB11FIP5, RAB15, RAB17, RAB38, RAB6B, RAP1GAP, RAPGEF3, RARA, RARRES2, RASSF2, RBM24, RBM47, RCAN1, RDH10, REC8, RECK, REEP1, RELB, RFLNB, RGCC, RGS10, RGS17, RGS5, RHOU, RIMS1, RIMS3, RIPOR2, RND1, RNF144B, RPS6KA2, RRAGD, RSU1, RUNX1T1, RYR3, S100A4, S1PR5, SAMD9, SBSPON, SCD, SCGB3A2, SCN5A, SCX, SDC2, SEC14L6, SEMA3A, SEMA4A, SEPTIN4, SEPTIN5, SERPINE1, SERTAD4, SFRP1, SFRP4, SGMS2, SH2D3C, SHB, SIAE, SIX2, SLC16A14, SLC16A6, SLC16A9, SLC1A4, SLC29A1, SLC35F1, SLC39A14, SLC43A2, SLC46A3, SLC6A1, SLC6A17, SLC6A6, SLC6A9, SLC7A1, SLC7A5, SLC9A9, SLIT2, SNAI3, SNX25, SOCS2, SORBS2, SORT1, SOX3, SOX8, SPEG, SPON2, SPP1, SREBF1, SRGN, SSX2IP, ST3GAL5, ST6GAL2, ST6GALNAC5, STAT4, STEAP3, STK32B, STMN3, STRIP2, STX1A, SULF1, SULT1E1, SVEP1, SYNC, SYNE3, SYT15, SYT15B, SYTL5, TAGLN, TAPBP, TAS1R3, TBC1D12, TBX10, TBX2, TC2N, TEX9, TGM2, THBS1, THBS2, TINAGL1, TMC3, TMCC2, TMEM119, TMEM130, TMEM176A, TMEM176B, TMEM255A, TMEM37, TMPRSS11D, TNFRSF9, TNFSF11, TNNC1, TNNI1, TNNT1, TNNT2, TNS1, TOX2, TPP1, TRIB2, TRIL, TRIM25, TRIM47, TRIM58, TRIM71, TSPAN11, TSPAN18, TSPO, TTC9, TUB, TUBA4A, TUFT1, TWIST1, UBE2L6, UCP2, UNC5D, VAMP5, VEGFA, VEGFC, VGLL3, VIT, VLDLR, VSTM2L, VWDE, WFS1, WNT11, WNT5B, YPEL2, ZBTB18, ZC3HAV1, ZNF518A, ZNF593, ZNF593OS, ZNF860

Column: Table4.XLSX-GvD-gene_name_x
Caption: Click here for additional data file
Genes (672): A4GALT, ABCC3, ABCC9, ABCG1, ACAP1, ACTA1, ACTA2, ACTG2, ADA, ADAM22, ADAMTS1, ADAMTS15, ADAMTS16, ADAMTS5, ADAMTS8, ADAMTS9, ADAMTSL2, ADCY1, ADCY9, ADD2, ADM, AFAP1, AHRR, AIF1L, AKAP12, ALDH1L2, ALPL, AMIGO2, ANGPTL3, ANK2, ANK3, ANKH, ANKRD1, ANKRD45, ANOS1, ANXA3, ANXA8L1, AOX1, AP1M2, AP1S2, APBA1, APELA, AQP1, AQP5, ARC, ARHGEF16, ARID5B, ARSJ, ASPDH, B3GALT5, BBOX1, BCAM, BCL3, BDH2, BGN, BHLHE41, BICC1, BMP2, BMP4, BNIP3, BPGM, BST1, C12orf75, C16orf54, C1QL1, C3AR1, C3orf70, C5orf46, C6orf132, C7, CA10, CA11, CA3, CADM3, CALB1, CALB2, CALD1, CAMK2N1, CAP2, CAVIN1, CAVIN2, CCDC160, CCDC3, CCDC80, CCN1, CCN2, CCND2, CD274, CD74, CD9, CDC42EP1, CDC42EP3, CDH10, CDH6, CDHR1, CECR2, CEMIP, CES1, CFI, CHCHD2, CHRDL1, CHRFAM7A, CHRNA7, CHST2, CHST6, CLDN19, CLUL1, CMKLR1, CMKLR2, CNKSR1, CNN1, CNN3, CNTFR, CNTN5, CNTN6, CNTNAP2, CNTNAP3, CNTNAP3B, COL11A2, COL12A1, COL13A1, COL14A1, COL15A1, COL24A1, COL4A1, COL4A3, COL4A4, COL8A1, COL8A2, COL9A2, COLGALT2, CORO2A, CPA4, CPS1, CPVL, CPXM1, CREB3L1, CRISPLD2, CRYAA, CRYGC, CRYGD, CSPG4, CSRP1, CST6, CTIF, CTSC, CXCL1, CXCL10, CXCL13, CXCL14, CXCL5, CXCL6, CXCR4, CYBA, CYP51A1, CYTL1, DAAM2, DACT1, DAP, DAPL1, DCAF12L1, DCBLD2, DCDC1, DCDC2, DDAH1, DDIT3, DDR2, DDX60, DEPP1, DES, DIPK1A, DIRAS2, DKK1, DKK2, DLGAP1, DMD, DNAI3, DNAJB9, DOCK10, DOCK9, DPYSL5, DTX3L, DUSP29, DUSP4, DYNC1I1, DYNC2H1, DYSF, EBI3, EDARADD, EDIL3, EDN1, EDN2, EDNRA, EFNA1, EGFR, EGLN3, ELL2, ELN, ELOVL3, ENPP4, EPAS1, EPHA4, ETV4, EYA4, F2RL1, FAAH, FABP3, FAM169A, FANK1, FAS, FBLN5, FBN1, FEM1A, FGF2, FGF5, FGFBP3, FGFR3, FGFR4, FHIP1A, FHL1, FHL2, FLT1, FMN1, FOSB, FOXB1, FOXD1, FOXD3, FOXI3, FOXO1, FOXO6, FOXS1, FREM1, FRY, FSIP2, FST, FSTL3, FXYD5, FXYD7, FZD3, GALNT14, GALNT18, GAS7, GATA3, GATA6, GBP1, GCAT, GDF10, GFOD1, GFPT1, GHR, GJA8, GJC2, GLIPR1L1, GLS, GNAL, GOLGA8A, GOLGA8B, GPC3, GPC4, GPD1, GPR17, GPR171, GPR176, GPRC5A, GPRIN2, GRAMD2B, GREM1, GREM2, GRHL2, GRIA4, GRID2, GZMA, H1-0, H1-1, H4C13, HACD4, HAPLN1, HAS2, HAVCR2, HBEGF, HELZ2, HERC5, HERPUD1, HES6, HFM1, HK2, HLA-B, HLA-DOA, HMGA2, HOXB2, HOXB3, HS3ST3A1, HSD17B2, HSPA5, HSPB7, HTR1D, HTRA3, ICAM1, IER3, IFI16, IFI44, IFI44L, IFIT1, IFITM1, IFITM10, IGF2, IGFBP3, IGFBP4, IKBKE, IL1R1, IL32, INHBA, INHBB, INSIG1, INSM1, INSYN2B, IQCN, IRX3, IRX5, ITGA1, ITGA11, ITGA8, ITM2A, ITPR1, JCAD, JMJD6, KCND3, KCNE4, KCNH2, KCNIP1, KCNJ2, KCNJ5, KCNJ6, KCNMB1, KCNQ5, KDR, KIAA0040, KIAA1755, KIF1A, KITLG, KLF9, KLHL13, KLHL14, KRT17, KRT7, KRT80, LAMA4, LAMC2, LARGE1, LDLRAD4, LEFTY2, LEMD1, LFNG, LIF, LIM2, LIMCH1, LIMS2, LIN28B, LLGL2, LMCD1, LMO1, LMO7, LMOD1, LPCAT2, LRFN5, LRRC15, LRRC7, MAFB, MAP1A, MAP3K12, MAP3K7CL, MCAM, MDK, MET, METRNL, MFAP5, MFSD2A, MGLL, MICAL2, MICB, MITF, MKX, MLC1, MMP13, MMP14, MMP23B, MMP25, MMP9, MN1, MOV10L1, MPP1, MSC, MSLN, MSX1, MT1E, MT1G, MT1X, MTCL1, MTUS2, MXRA7, MYBPC2, MYL4, MYL7, MYL9, NACC2, NALCN, NCAM1, NCOA7, NDST4, NEGR1, NETO1, NETO2, NEXN, NFIX, NGLY1, NHERF2, NHSL2, NKAIN1, NKX3-2, NNMT, NOG, NPR3, NR2F1, NR4A1, NR5A2, NRIP1, NSG1, NT5DC2, NTF3, NTN4, NUDT4, NUDT4B, NUP62CL, NXPH4, ODAD2, OLFM3, OLFML2B, OR13H1, OSBP2, OSBPL10, OSR1, OTX2, OXTR, P2RY14, PADI2, PALMD, PAPLN, PCDH1, PCDH10, PCDH8, PCDH9, PCDHGA11, PCDHGC4, PCGF5, PDCD1LG2, PDE1C, PDE3A, PDE7B, PDIA5, PDLIM2, PDLIM3, PEA15, PER3, PGM5, PHLDB2, PID1, PIEZO2, PIK3C2B, PLAC9, PLEKHA2, PLEKHG1, PLPPR2, PLPPR4, PLSCR1, PLTP, PMEPA1, PNPLA3, PODXL, POSTN, POU3F1, POU3F3, POU5F2, PPP1R14C, PPP1R3C, PPP1R9A, PRDM8, PRELID3A, PRIMA1, PRKCB, PRKCQ, PROM1, PROS1, PROSER2, PRR16, PRSS12, PRTG, PRUNE2, PRX, PTHLH, PTPRZ1, PTX3, PVALB, PXDC1, PXDNL, PYCR1, PYGL, QPCT, RAB11FIP5, RAB15, RAB17, RAB38, RAB6B, RAP1GAP, RAPGEF3, RARA, RARRES2, RASSF2, RBM24, RBM47, RCAN1, RDH10, REC8, RECK, REEP1, RELB, RFLNB, RGCC, RGS10, RGS17, RGS5, RHOU, RIMS1, RIMS3, RIPOR2, RND1, RNF144B, RPS6KA2, RRAGD, RSU1, RUNX1T1, RYR3, S100A4, S1PR5, SAMD9, SBSPON, SCD, SCGB3A2, SCN5A, SCX, SDC2, SEC14L6, SEMA3A, SEMA4A, SERPINE1, SERTAD4, SFRP1, SFRP4, SGMS2, SH2D3C, SHB, SIAE, SIX2, SLC16A14, SLC16A6, SLC16A9, SLC1A4, SLC29A1, SLC35F1, SLC39A14, SLC43A2, SLC46A3, SLC6A1, SLC6A17, SLC6A6, SLC6A9, SLC7A1, SLC7A5, SLC9A9, SLIT2, SNAI3, SNX25, SOCS2, SORBS2, SORT1, SOX3, SOX8, SPEG, SPON2, SPP1, SREBF1, SRGN, SSX2IP, ST3GAL5, ST6GAL2, ST6GALNAC5, STAT4, STEAP3, STK32B, STMN3, STRIP2, STX1A, SULF1, SULT1E1, SVEP1, SYNC, SYNE3, SYT15, SYTL5, TAGLN, TAPBP, TAS1R3, TBC1D12, TBX10, TBX2, TC2N, TEX9, TGM2, THBS1, THBS2, TINAGL1, TMC3, TMCC2, TMEM119, TMEM130, TMEM176A, TMEM176B, TMEM255A, TMEM37, TMPRSS11D, TNFRSF9, TNFSF11, TNNC1, TNNI1, TNNT1, TNNT2, TNS1, TOX2, TPP1, TRIB2, TRIL, TRIM25, TRIM47, TRIM58, TRIM71, TSPAN11, TSPAN18, TSPO, TTC9, TUB, TUBA4A, TUFT1, TWIST1, UBE2L6, UCP2, UNC5D, VAMP5, VEGFA, VEGFC, VGLL3, VIT, VLDLR, VSTM2L, VWDE, WFS1, WNT11, WNT5B, YPEL2, ZBTB18, ZC3HAV1, ZNF518A, ZNF593, ZNF860

Column: Table4.XLSX-GvM-gene_id
Caption: Click here for additional data file
Genes (971): ABCA1, ABCA8, ABCC3, ABCC9, ABCG1, ACAP1, ACKR3, ACTA2, ACTC1, ACTG2, ACVR2B, ADA, ADAM20, ADAM33, ADAMTS1, ADAMTS15, ADAMTS2, ADAMTS5, ADAMTS8, ADAMTSL1, ADAMTSL2, ADAMTSL3, ADCY1, ADCY2, ADGRL4, ADM2, ADRA2A, ADRA2C, AFAP1, AGT, AHNAK, AHNAK2, AHRR, AIF1L, AK4, AKAP5, ALDH1A3, ALDH1B1, ALDH1L2, ALDH3B1, ALPL, AMOTL2, ANGPTL4, ANGPTL7, ANKRD1, ANOS1, ANXA11, ANXA3, ANXA8L1, AOPEP, AOX1, AP1M2, AP1S3, APBB2, APELA, APOL2, AQP1, AQP4, AQP5, ARHGAP22, ARHGAP8, ARHGEF16, ARHGEF3, ARHGEF37, ARID3A, ARID3B, ARID5B, ARK2C, ARRDC4, ARSJ, ASPNAT, ATL3, ATOH8, ATP10A, ATP2A3, ATP6V1C2, AXL, B3GNT9, BACE2, BCAM, BDNF, BGN, BLID, BMP4, BMP6, BRINP1, BST1, C12orf75, C16orf54, C17orf107, C1QTNF1, C1R, C1orf198, C2orf66, C3AR1, C3orf70, C4A, C4B, C5orf46, C6orf132, C7, CACNB3, CADM3, CALB1, CALB2, CALD1, CALHM5, CALN1, CAPN6, CARNS1, CAV2, CAVIN1, CAVIN2, CBLC, CCDC80, CCDC9B, CCIN, CCL2, CCL26, CCN1, CCN2, CCN3, CCND2, CD200, CD274, CD55, CD9, CDC25B, CDC42EP1, CDC42EP3, CDH1, CDH3, CDH7, CDK18, CDR2, CEMIP, CFI, CHAC1, CHD7, CHDH, CHI3L1, CHRFAM7A, CHRNA3, CHRNA7, CHST6, CILP2, CITED2, CKB, CLDN2, CLIC6, CLIP4, CLMB, CLSTN2, CLU, CMKLR1, CMKLR2, CNN1, CNN3, CNTN1, CNTN6, COL11A2, COL12A1, COL13A1, COL14A1, COL15A1, COL1A1, COL1A2, COL4A1, COL4A3, COL4A4, COL4A6, COL8A1, COL8A2, COL9A2, COL9A3, COMTD1, COPZ2, CPA4, CPAMD8, CPT1A, CPXM1, CPZ, CRABP2, CRB2, CREB3L1, CRIPTO, CRISPLD2, CRY1, CRYBA1, CRYBB2, CRYM, CSDC2, CSPG5, CSRP1, CSRP2, CST6, CTF1, CTIF, CTSC, CTSH, CTSV, CTTNBP2, CUX2, CXCL1, CXCL10, CXCL13, CXCL5, CXCL6, CXXC4, CYBA, CYBRD1, DAAM2, DACH2, DACT1, DACT2, DAG1, DAP, DAPK1, DCDC2, DCLK2, DCN, DEPDC7, DEPTOR, DES, DGKI, DHRS3, DIPK1A, DIRAS1, DIRAS2, DKK2, DMD, DMKN, DNAI3, DNAJB4, DNASE2, DNMT3B, DOCK10, DOK7, DPP10, DPP4, DRC11, DSC3, DSP, DSTN, DTX4, DUSP4, DUSP6, DUSP8, ECHDC2, ECM1, ECRG4, EDIL3, EDN1, EDN2, EDNRA, EFHD1, EFNA1, EFNA5, EFNB2, EGLN3, EHD2, ELN, ELOVL7, EMILIN2, ENPP5, ENTREP1, EPAS1, EPDR1, EPHA4, EPHA5, EPPK1, ERG, ETV1, ETV4, ETV5, EVA1C, EVI2A, EVI2B, EXPH5, EXT1, EZR, F13A1, FADS3, FAH, FAM110C, FAP, FBLN5, FBN1, FBXL8, FBXO32, FGF18, FGF5, FGF8, FHIP1A, FHL1, FHL2, FIBIN, FILIP1, FILIP1L, FLNB, FLT1, FMN2, FMO1, FNDC1, FNDC5, FOS, FOXB1, FOXC2, FOXD1, FOXD4L4, FOXD4L5, FOXJ1, FOXL2NB, FOXN3, FRY, FRZB, FSIP2, FSTL1, FSTL3, FXYD7, GADD45B, GAL, GAL3ST3, GALM, GALNT1, GALNT14, GALNT15, GALNT17, GALNT5, GARRE1, GAS1, GAS6, GASK1A, GASK1B, GATA6, GATM, GBP1, GCNT1, GDF6, GDPD5, GFOD1, GFPT1, GFRA2, GJC2, GLIPR1, GLIPR1L1, GLIPR2, GLIS2, GLP1R, GLRB, GLS, GNRHR, GPC4, GPD1L, GPM6A, GPR143, GPR160, GPR17, GPR176, GPR18, GPR183, GPR3, GPR34, GPR52, GPR63, GPR87, GPRC5A, GPRIN2, GRB7, GREB1, GREB1L, GREM1, GREM2, GRHL2, GRIA4, GRID2, GRIK2, GRM4, GSG1L, GUCA1A, GUCA1B, GUCY1A2, GXYLT2, GYPC, GZMA, H1-1, H4C13, HACD1, HACD2, HAS2, HAS3, HEG1, HERC5, HES3, HES6, HEY1, HIVEP1, HMCN1, HMGA2, HOXB2, HOXB3, HR, HRH2, HSD17B6, HSPB6, HSPB7, HSPG2, HTATIP2, HTR1D, HTR7, HTRA3, ID4, IFITM10, IGFBP3, IGFBP4, IGFBP6, IGFBP7, IGFL2, IGFL3, IL17RD, IL27RA, IL34, IL4R, IMPA2, INF2, INHBA, INHBB, INSM1, INSYN2B, IQCN, IRAG1, IRF6, IRX3, IRX5, ITGA11, ITGA3, ITGA8, ITGB4, ITPR1, JAG1, JARID2, JDP2, JPH2, KCNB2, KCND3, KCNE4, KCNJ12, KCNK6, KCNMB1, KCNN1, KCNN2, KCNQ5, KCNV2, KCTD12, KCTD20, KCTD4, KDELR3, KIAA0040, KIRREL2, KIT, KLF2, KLHDC8A, KLHL30, KLRG1, KRT17, KRT19, KRT7, KRT8, KRT80, L1CAM, LAD1, LAMC2, LAMC3, LANCL2, LAYN, LBH, LDLRAD3, LDLRAD4, LEFTY2, LEMD1, LEPR, LGI1, LHFPL1, LIF, LIMCH1, LIMS2, LIN28B, LMCD1, LMO7, LMOD1, LOX, LPCAT2, LPGAT1, LRATD2, LRRC15, LRRC32, LRRC7, LSAMP, LTBP1, LTBP3, LTBR, LUM, LURAP1, LXN, LYNX1, MAFB, MAL2, MALL, MAMDC2, MAP1LC3C, MAP2, MAP2K6, MAP3K5, MAP3K7CL, MARCHF4, MCAM, MCU, MEDAG, MEIS1, MEIS2, MET, MFAP5, MGAT4A, MGP, MICB, MKX, MLC1, MMP13, MMP23B, MMP24, MMP25, MMP9, MN1, MOCOS, MORC4, MOV10L1, MPP1, MPP7, MPPED2, MRGPRF, MSC, MSLN, MSRB3, MSX1, MT1E, MT1G, MT1X, MTSS2, MTURN, MTUS2, MYADM, MYH11, MYL4, MYL7, MYL9, MYLK, MYO1D, MYO1E, MYOCD, NACC2, NALCN, NAV2, NCALD, NCOA7, NDNF, NDST1, NDST4, NECAB2, NEDD9, NELL1, NELL2, NETO1, NETO2, NEURL1B, NEXN, NFIB, NFIC, NFIX, NGF, NGFR, NKX3-2, NNMT, NOG, NPAS2, NPR3, NPY2R, NR1H4, NR4A1, NR5A2, NRG3, NRIP1, NTF3, NTN4, NTRK3, NUAK1, NUDT18, NUDT4, NUDT4B, NUPR1, NXN, NXPE4, NXPH4, ODAD2, OLFM3, OLFML2A, OLFML2B, OLFML3, OMG, OR13H1, OSBPL10, OSR1, OTX2, OVCH2, OXTR, P4HA3, PADI2, PALLD, PALM, PALMD, PAPPA, PAQR5, PCDH1, PCDH10, PCDH17, PCDH8, PCDHB5, PCDHGA11, PCDHGB7, PCDHGC4, PCGF5, PDCD1LG2, PDE4DIP, PDE5A, PDGFRL, PDIA5, PDK4, PDLIM2, PDLIM3, PDZD2, PDZRN3, PEA15, PENK, PER3, PGAP4, PGF, PGM1, PHETA2, PHLDB2, PID1, PIEZO2, PIK3C2B, PIM1, PIP5K1B, PKP2, PLAAT3, PLAC9, PLCE1, PLCL1, PLEKHA2, PLEKHA7, PLEKHH2, PLK2, PLOD2, PLPPR1, PLPPR2, PLPPR4, PLSCR4, PODNL1, PODXL, POSTN, POU3F1, POU3F3, POU5F1B, PPARA, PPIC, PPP1R12B, PPP1R13L, PPP1R14A, PPP1R14C, PPP1R16B, PPP1R17, PPP1R3C, PRDM8, PRICKLE1, PRIMA1, PRKAG2, PRKCB, PRKD1, PROM1, PROSER2, PRR15, PRR16, PRSS12, PRSS23, PRSS51, PRTG, PRUNE2, PTGER2, PTGIS, PTHLH, PTK2B, PTPRZ1, PVALB, PXDC1, PXDNL, PYCR1, PYGL, QPCT, RAB11FIP1, RAB11FIP5, RAB17, RAB23, RAB30, RAB39A, RAB9B, RAP1GAP, RAPGEF5, RARA, RARB, RARG, RARRES2, RASAL1, RASGRF2, RASGRP2, RASSF2, RBP1, RCAN1, RCN3, RECK, RET, RGCC, RGL3, RGS10, RGS17, RGS20, RGS4, RGS5, RGS7BP, RGS9, RHOB, RHPN2, RIMS1, RIMS3, RIPOR2, RND1, RND2, RNF152, RNF207, RNF212, RNF212B, ROR1, RRAGD, RSPO3, RSPO4, RTN4RL1, RUNX1T1, S100A6, S100B, S1PR5, SAMD11, SBSPON, SCARA3, SCGB3A2, SCN5A, SCNN1A, SCUBE3, SCX, SDC2, SDC4, SDK2, SEC14L6, SELENOM, SELENOP, SEMA3B, SEPTIN3, SEPTIN4, SEPTIN5, SERPINE1, SERPINE2, SERTAD4, SFRP4, SGCD, SGCG, SGMS2, SH2D3A, SH2D4A, SH3BP1, SH3PXD2A, SHOC1, SHROOM3, SIGLEC15, SIM2, SIRPA, SIX2, SLC12A8, SLC15A1, SLC15A2, SLC16A12, SLC17A5, SLC17A8, SLC17A9, SLC19A3, SLC1A1, SLC1A4, SLC1A6, SLC22A5, SLC23A2, SLC25A20, SLC25A35, SLC27A6, SLC29A1, SLC2A12, SLC30A1, SLC35F3, SLC37A1, SLC40A1, SLC43A2, SLC46A3, SLC4A2, SLC4A4, SLC5A3, SLC6A1, SLC6A17, SLC6A6, SLC7A5, SLCO1A2, SLIT3, SLITRK1, SLITRK5, SMAD6, SMAD9, SMCO3, SMOC2, SMPDL3B, SNCAIP, SNX3, SOCS2, SOCS5, SORBS2, SORT1, SOX3, SPARC, SPATA25, SPEG, SPNS2, SPON2, SPP1, SPRED1, SPRED2, SPSB1, SSC4D, SST, ST3GAL5, ST6GALNAC5, STARD5, STAT4, STC1, STC2, STEAP1, STK38L, STOX1, STX19, STXBP6, SUGCT, SULT1E1, SVEP1, SYNC, SYNJ2, SYNPO, SYNPO2, SYT15, SYT15B, SYT17, SYTL2, TAGLN, TAS2R43, TBC1D12, TBC1D8B, TBX18, TBX2, TC2N, TCEA3, TCEAL2, TENT5A, TENT5B, TERT, TEX15, TGFB1, TGFB2, TGM1, TGM2, THBD, THBS2, THRA, THSD4, THSD7A, TINAGL1, TJP3, TLE5, TMBIM1, TMC6, TMCC2, TMEM119, TMEM121B, TMEM125, TMEM130, TMEM139, TMEM178A, TMEM278, TMEM47, TMPRSS11D, TNFRSF12A, TNFRSF9, TNFSF11, TNNC1, TNNI1, TNNT2, TNS1, TPM1, TPM2, TRABD2B, TRAF5, TRAM1, TRIB2, TRIM6, TRIM71, TSC22D2, TSLP, TSPAN15, TSPAN18, TSPAN2, TSPAN7, TSPO, TTC9, TUB, TUBA4A, TUFT1, TXNIP, UBA7, UCHL1, UCP2, UNC13A, UNC5A, USP2, USP53, UST, VAT1L, VGF, VGLL3, VLDLR, VMP1, VSTM2L, WDR25, WDR86, WFS1, WNT11, WNT2B, WNT5A, WNT5B, WWC1, XDH, YPEL2, ZBTB18, ZBTB46, ZBTB47, ZFP36, ZNF385D, ZNF503, ZNF518A, ZNF521, ZNF860
